Gene lists read by software from the paper's tables and supplementary files (Rummagene). Names were converted to human gene symbols, whatever the organism studied; row order is not kept.

Genes (7): APC, FZD4, LRP5, LRP6, SOST, WNT3, WNT4
Column: cpe-19-049.nxml--Gene
Caption: coronary disease, tetra-amelia, Mullerian duct regression, eye vascular defects and abnormal bone mass (11) (**Table 2**)  Wnt signaling components associated with human diseases (Modified from ref. 11)WNT3WNT4SOSTLRP5LRP6FZD4Axin2APCβ-catenin

Paper: PMC3687624
